Gene lists read by software from the paper's tables and supplementary files (Rummagene). Names were converted to human gene symbols, whatever the organism studied; row order is not kept.

Genes (13): AKT1 AKT2 AKT3 BMI1 HUWE1 JAK1 JAK3 MAPK1 MAPK3 MAPK8 MAPK9 TRIM21 UBR4
Column: JCMM-26-4305-s001.docx-2-Table_S3_List_of_shRNA_sequence
Caption: Detailed experimental procedures are described in **Appendix S1**  Appendix S1  Click here for additional data file

Genes (15): AKT1 AKT2 AKT3 BMI1 HUWE1 JAK1 JAK2 JAK3 MAPK1 MAPK3 MAPK8 MAPK9 MCL1 TRIM21 UBR4
Column: JCMM-26-4305-s001.docx-3-Table_S4_List_of_qPCR_primers
Caption: Detailed experimental procedures are described in **Appendix S1**  Appendix S1  Click here for additional data file

Paper: PMC9401641
